Paper: PMC8556313
Source: Rummagene, which extracts columns of genes from supplementary tables. Genes are given as human symbols even where the study used another organism, and not in the table's order.

Column: NIHMS1734674-supplement-Supplementary_Table_1.xlsx-Suppl_Table_1-HGNC_Gene_Symbol
Caption: to pilot the newly specified rules – across nine HL genes (Supplementary Figure 1, **Supplementary Table 1**)
Genes (9): SLC26A4, GJB2, KCNQ4, MYO7A, MYO6, CDH23, USH2A, COCH, TECTA
